Gene lists read by software from the paper's tables and supplementary files (Rummagene). Names were converted to human gene symbols, whatever the organism studied; row order is not kept.

Genes (16): NOS3 ABHD2 HLA-G GMNC UTS2 UPP1 B2M SOD2 RP9 TAPBPL BAAT CLU CCL5 APOM VIM CD55
Column: ADVS-11-2304939-s001.pdf-0-Unnamed_1

Genes (11): GDF15 ETFRF1 HABP2 DNAJB9 SESN2 MPC1 RASAL2 QSOX1 AKR1C3 CCL20 TSC22D1
Column: ADVS-11-2304939-s001.pdf-1-Unnamed_1

Genes (22): PCNT MEIOC HINT2 DISC1 C12orf60 CPNE2 LCN2 SLC35F6 PCDH15 NUAK2 GBP1 SEC11C MYB DDX53 HSPB8 LYRM9 FMO4 TSPAN15 PARP14 TPP1 HSD11B2 SDCBP2
Column: ADVS-11-2304939-s001.pdf-2-Unnamed_1

Genes (24): CTSB BOK SYTL1 KCNT1 DMD ABCD3 TPM1 SHCBP1L PCCA CCDC90B TTC3 CPQ TMEM65 OPALIN SQOR AKR1C1 RASSF6 EEIG1 PHYH MPV17 CCDC63 DGLUCY SVIL ENPP5
Column: ADVS-11-2304939-s001.pdf-84-Unnamed_1

Genes (19): SGSH HADHA OPTN CTBS HIBADH MVP PSMB9 SSBP1 PPIC LONP1 ZNF275 BCL2L13 ECHDC1 RASEF ITGA2 TSC1 GRAMD2A TTLL11 COL18A1
Column: ADVS-11-2304939-s001.pdf-85-Unnamed_1

Genes (20): SLCO1B1 HCCS LRRK2 NID1 MPP7 ATP12A NADK2 CAPN6 AGPS RAP1B YIPF5 OAS1 LZTS2 SDC4 PISD LACTB ZBTB20 HYOU1 DNAJB14 OSTM1
Column: ADVS-11-2304939-s001.pdf-129-Unnamed_1

Genes (23): IDUA ACSL1 BCAP29 TK2 MFSD6 TPM4 FAM174A UQCRB LMAN1 ATP2B1 ACOX1 SCP2 SLC7A11 CMC4 GRAMD4 NXF2 MYO1B SLC27A2 ACAA1 F13A1 NPC2 TMCC3 FKBP2
Column: ADVS-11-2304939-s001.pdf-130-Unnamed_1

Genes (25): VMAC HSPA9 SEL1L3 UQCC2 GAGE2D TMED7 ACOT9 PA2G4 UBE2O MYLK ITGB4 PRDX2 NUCB2 LYPLA2 TUBG1 STK39 EIF4B GPI NEU1 ECH1 EIF4G1 SELENOS PIP4P1 SURF2 KCNB2
Column: ADVS-11-2304939-s001.pdf-131-Unnamed_1

Genes (24): YTHDF2 TTC1 BTF3 TXNDC9 PFDN2 EIF3G EIF1AX RPS17 MTPN SGK3 EIF3K CRKL KLHDC4 HAUS4 KATNA1 HARS1 KIFC1 ALKBH2 RPL24 PPM1H RPS10 ARMC6 AARSD1 PFKM
Column: ADVS-11-2304939-s001.pdf-132-Unnamed_0

Genes (25): RPL36A FAU EEF1A1 NAA15 EEF1A2 PSMD1 DDHD2 TYW3 IPO9 STIP1 GRK2 SLBP SAMD13 PPIA PLEKHM1 GGCT POLA2 SMYD5 KNL1 GAGE6 LARP1 DTWD2 OCA2 RFC1 SH3GL1
Column: ADVS-11-2304939-s001.pdf-133-Unnamed_0

Genes (23): DPH5 DLGAP5 LYSMD2 PTGES3 RAPGEF1 KPNA3 OLA1 SRM RIF1 CKB PIK3R3 APEH AHSA1 OTULIN STRAP DNAAF5 PPP2R5D RPS28 PLS3 RCHY1 ZNF93 KCTD3 CUEDC2
Column: ADVS-11-2304939-s001.pdf-173-Unnamed_1

Genes (21): PANK2 ANKRD1 FANCI DNAJC9 EIF4A1 NR2C2AP PALMD SYT4 PPID ALKBH6 PCLO TARS1 CPNE3 TSR2 UCK2 GSK3A DNAAF2 C12orf57 COTL1 CSDE1 NCAPH2
Column: ADVS-11-2304939-s001.pdf-175-RABGGT

Genes (24): GAGE2E GLMN CENPH LDHB UGT2B11 PDCD5 LDHA GDI2 TTF2 ACOT7 ASNS ATG4B PLPP1 PDCL3 ZWINT VRK1 UBE2Q1 CDK2 TMEFF2 LTV1 CTPS1 SACK1D SHMT1 TPT1
Column: ADVS-11-2304939-s001.pdf-176-Unnamed_1

Genes (22): URGCP CENPF RLIM TPX2 IMPA2 CCDC32 ACACA CIAPIN1 FKBP5 BPIFA2 ITPK1 NUDCD2 NAA10 SRPK1 DVL1 TBCA CEP76 DEUP1 POLR3G PEG3 NUDC ASF1B
Column: ADVS-11-2304939-s001.pdf-177-Unnamed_1

Genes (20): LRRC20 HYPK UBE2A LDLR JPT1 UBE2G1 ELOVL5 YWHAQ PSPH SERBP1 FEN1 UBA52 MEMO1 NMNAT1 IPO11 USP13 POLR3K CHEK1 EIF5A AURKB
Column: ADVS-11-2304939-s001.pdf-178-Unnamed_1

Genes (18): MAD2L1 KPNA2 PCNA MKI67 SMC4 FASN MCM6 CCNB1 CDC45 GMNN MCM7 TOP2A C1orf116 ARL2BP TIPIN SPAG5 HMMR NDC80
Column: ADVS-11-2304939-s001.pdf-298-Unnamed_1

Genes (5): DHFR GZMB CENPS TK1 NUF2
Column: ADVS-11-2304939-s001.pdf-299-Unnamed_1

Genes (20): RRM2 UAP1 PBK GINS3 UBE2T TYMS STMN2 NUSAP1 ZWILCH SPC24 NCAPH CKAP2 KIF2C BUB1B SNUPN UBE2C RRM1 CCNA2 MASTL STMN1
Column: ADVS-11-2304939-s001.pdf-300-Unnamed_1

Genes (20): LYRM9 COXFA4 XIRP2 NDC80 UBE2C GMNC VCY TK2 PGP MANBA COX7A2L NDUFS8 ARGFX PDCD5 ACOT7 IMPA2 TPP1 MMP24OS PIR PHYH
Column: ADVS-11-2304939-s001.pdf-301-Unnamed_1

Genes (21): RSAD2 GTF3A PARD3 CKAP2 PIEZO1 HSPH1 DNAJC9 PALLD CHAC2 FAM162A PSMG2 GLMN LZIC SFXN5 URGCP INPP5D CIP2A NUDCD2 STMN2 RPL36AL IFT54
Column: ADVS-11-2304939-s001.pdf-1363-Unnamed_1

Genes (21): UXT ATP5IF1 NIPSNAP3A ATXN10 IPO11 ACAD8 HACL1 DPP7 PFDN2 HERC5 JPT1 GGT7 ADD3 AK3 AASS FBXO4 STK39 GPN3 CHORDC1 MALT1 CROT
Column: ADVS-11-2304939-s001.pdf-1699-Unnamed_1

Genes (17): CPQ SQOR MEMO1 RIPOR2 AK6 TACC3 BZW2 NDUFB9 NPTN KNSTRN SAMM50 CERT1 MAP4K5 MPC1 STRAP ATG4B PCDHB1
Column: ADVS-11-2304939-s001.pdf-1746-Unnamed_1

Genes (23): KBTBD11 TTN MTRES1 UGDH BLVRB COX18 PRAF2 CLMN PIGB DNAH11 MFF ESRRA CES3 EPS8L2 ESYT1 VGF GFPT1 ABHD13 VWA5B2 LDHD GPR108 ECI1 C18orf32
Column: ADVS-11-2304939-s001.pdf-2405-Unnamed_1

Genes (24): R3HDM4 SLC25A16 FAAH RNF6 SLC44A2 LPIN1 OGDH GPX4 ACSL6 DNTTIP1 TMEM205 MCCC1 FDFT1 CHFR APOOL ACSM3 TAPBP DPP7 ING2 AP3B2 FBXO38 SLC16A3 OGDHL MVP
Column: ADVS-11-2304939-s001.pdf-2514-Unnamed_1

Genes (17): RBM3 GAS1 CKS2 H3C15 SATB1 CDCA7 CDCA7L H1-4 SNUPN PCLAF MINK1 RAD51AP1 XIRP2 WDR73 CKS1B ZNF141 TRAPPC5
Column: ADVS-11-2304939-s001.pdf-2809-Unnamed_1

Genes (23): MARCHF9 CEP162 FN1 POLH HCK SPOCK2 ZNF514 SCML1 PLCD1 TNKS MFHAS1 SP3 MACC1 TCAIM SCARB2 LIMK1 ABHD13 SLC7A5 CLCN3 HABP2 TTN MDM2 HHAT
Column: ADVS-11-2304939-s001.pdf-3029-Unnamed_1

Genes (24): CTH ABHD2 TMEM168 PTTG1IP HSPG2 SLC2A3 P4HTM RBM4B CTAG2 ECM1 CCDC90B CLGN POF1B POLN VCX2 SELENOF PUS10 LPCAT3 MUC13 NCR3LG1 RBKS CCN1 MFGE8 WDR81
Column: ADVS-11-2304939-s001.pdf-3090-Unnamed_1

Paper: PMC10916659
